Paper: PMC11233254 (part 2 of 2)
Source: Rummagene, which extracts columns of genes from supplementary tables. Genes are given as human symbols even where the study used another organism, and not in the table's order.

Column: ugad001_supplemental_file.xlsx-Supplementary_Table_S6-Gene
Genes (1062): AADAT, AARD, ABCC2, ABHD5, ACAD9, ACADL, ACAT2, ACHE, ACOT12, ACOT7, ACTN1, ACY3, ADAM22, ADAM8, ADAMTS3, ADGRA2, ADGRE1, ADGRE5, ADGRF4, ADORA2A, ADRA1D, AGAP3, AGBL5, AGK, AGMO, AGPS, AGR2, AHNAK2, AIF1, AIFM2, AIMP2, AK6, AKIRIN2, ALDH18A1, ALG12, ALG8, ALMS1, ANGEL2, ANKDD1A, ANKRD1, ANKRD13A, ANKRD53, ANKRD65, ANKS1B, ANO1, ANP32A, ANXA1, ANXA8, ANXA9, AP2A2, AP3S2, AP5Z1, APC2, APCDD1L, APOBEC3A, APOL6, APPL2, AREG, ARFGEF1, ARFRP1, ARHGAP23, ARHGAP27, ARHGEF3, ARHGEF37, ARID5A, ARL17A, ARL5B, ARMCX1, ASB7, ATAD2B, ATIC, ATP1A3, ATP5PF, ATP6V0D1, ATP9A, ATRAID, ATRX, ATXN3, ATXN7L3, AUTS2, B3GALT4, B3GAT3, B3GNT3, B4GALT1, BABAM2, BAG4, BAHCC1, BAP1, BATF3, BCAR1, BCL2, BEST1, BIK, BMAL2, BRF2, BRIP1, BRK1, BRME1, BST2, BUB1, BYSL, C19orf53, C20orf96, C6orf132, C9orf57, CA1, CA12, CABP4, CACNG7, CACNG8, CALML5, CALR3, CAMK1, CAMK2A, CAMKK2, CAMTA1, CANT1, CAPRIN1, CAPRIN2, CASP7, CC2D1A, CCDC102A, CCDC102B, CCDC12, CCDC138, CCDC82, CCDC9B, CCNA2, CCNC, CCNK, CCNT1, CCT6A, CD44, CD46, CD96, CDC20B, CDC25B, CDH4, CDK2, CDK2AP1, CDK9, CDKL3, CDKN1B, CDKN2C, CDR2L, CEBPD, CEBPZ, CENPA, CENPI, CEP57L1, CEP70, CEP89, CFAP45, CFAP74, CFD, CHERP, CHMP2A, CHMP4C, CHRNA2, CHRNB1, CHST10, CHTF18, CIB1, CIMAP1C, CKAP2, CKAP5, CLASP1, CLASP2, CLDN18, CLTA, CLTC, CMYA5, CNOT3, CNTN5, COL4A4, COL6A3, COPE, COQ8B, COX4I1, CPA1, CPNE2, CPSF2, CPSF7, CRACR2A, CREB1, CRK, CROCC, CRYBB1, CRYL1, CRYM, CSF1, CSGALNACT2, CSH2, CSPG5, CSRP2, CST2, CSTF1, CTPS1, CTSC, CTU2, CXCL12, CXCL3, CYBA, CYP2D6, CYP4V2, CYRIB, DAB1, DAO, DAP, DAXX, DBF4, DBI, DCAF16, DCLK3, DCP1B, DCTD, DDX10, DDX11, DDX21, DDX49, DDX60, DENND2B, DENND4C, DERL2, DHH, DHRS13, DHRS4, DHRS7, DHX35, DHX8, DIS3L, DLD, DLX6, DMAC1, DMXL2, DNAJB9, DNAJC15, DNAJC19, DNAJC21, DNAJC7, DNASE1L1, DNASE1L2, DOK7, DPF1, DPH1, DPY19L1, DPY19L4, DPYD, DPYS, DPYSL4, DRAM1, DUSP7, DUX4, DYRK3, EAF1, ECI2, EDN2, EEF1E1, EEF2, EFCAB12, EFEMP1, EFNA1, EGLN3, EIF2S3, EIF4A3, EIF4EBP3, EIF4G2, EIF4H, ELF3, ELL3, EME1, EML1, EN2, ENDOD1, ENDOG, ENPP5, ENTPD6, EOLA1, EPB42, EPHA3, EPOR, EPPIN, EPPK1, ESPN, ESYT1, ETV1, EVPL, F2R, FAABTP, FAAH2, FAH, FAM20A, FAM219A, FAT3, FBXO3, FBXO44, FBXO9, FBXW5, FBXW7, FCF1, FCGR1A, FCHSD1, FDX1, FDX2, FERRY3, FETUB, FGB, FGF8, FH, FNDC5, FNTB, FOS, FOXD1, FOXD4, FOXL1, FPGS, FUT4, FUT8, FZD9, GABRE, GADD45G, GAPDHS, GARIN2, GATA2, GCSH, GDNF, GEMIN5, GEN1, GFRA4, GGCX, GGT7, GIPC1, GIT1, GLA, GLI3, GLIPR2, GLT8D1, GMNC, GNAI2, GNB5, GNPDA1, GOLGA8O, GON4L, GPAM, GPAT4, GPC6, GPN2, GPR180, GPR37L1, GPR88, GRAMD1C, GREM1, GRWD1, H1-10, H1-5, H2AC8, H3-3A, H4C2, HACD2, HDAC2, HDAC7, HDGFL2, HDGFL3, HDLBP, HES4, HEXB, HGS, HINT1, HIPK3, HIRIP3, HIVEP3, HMGN1, HNRNPF, HNRNPM, HOMER3, HOXA1, HOXB4, HOXC10, HOXC13, HOXD1, HOXD3, HPR, HPS1, HS3ST3A1, HSP90AA1, HSPB6, HTR4, HTR5A, HTR6, HUNK, HUS1B, HVCN1, ICAM3, ICMT, ID1, IFFO1, IFI30, IFT22, IGBP1, IKBKG, IL2, IMPA2, IMPG2, ING3, INIP, INSIG1, INSL6, INSRR, INTS2, IPO11, IPO5, IPO9, IRF1, IRF2BP1, IRF6, IRS1, IRX2, ISCA2, ITGA11, ITGAL, ITPR1, IWS1, JUNB, KAT5, KATNB1, KBTBD8, KCNA10, KCND1, KCNG3, KCTD13, KDM2A, KDM5D, KIAA1614, KIF20A, KIF22, KLHL38, KPTN, KRIT1, KRT27, KRT33A, KRT34, KRT6B, KRT84, KRTAP10-12, KYAT1, L2HGDH, L3MBTL4, LAPTM4B, LAT, LCN2, LDHA, LDLRAD3, LEMD1, LGALSL, LGMN, LHFPL3, LIF, LIG3, LIN7A, LIPG, LMTK3, LRAT, LRCH4, LRG1, LRP1, LRPAP1, LRPPRC, LRRC25, LRTM1, LSM3, LSM5, LSM7, LTC4S, LYRM7, M6PR, MACF1, MAD1L1, MAF1, MAFF, MAGED2, MAN1A1, MAOA, MAP2, MAP2K7, MAP3K6, MAP4K3, MAP6, MAP7D3, MAPK12, MAPK8IP1, MBD3, MC4R, MCF2L, MCHR2, MCTP1, MDM4, ME3, MED28, MEIOC, MEX3A, MFAP3L, MGLL, MGST2, MIA, MIEF1, MKX, MOB3C, MPHOSPH9, MPP1, MRPL2, MRPL33, MRPL35, MRPL43, MRPL49, MRPL50, MRPS14, MRPS21, MSTO1, MTA1, MTBP, MTIF2, MTMR1, MTRF1, MTRFR, MVP, MYADM, MYBBP1A, MYCL, MYEF2, MYH6, MYO10, MYO3B, MYT1, MZB1, MZT1, NAA25, NABP2, NACA, NADK, NAPG, NAPRT, NARS1, NBPF15, NBR1, NCDN, NCK1, NCKAP1L, NCKIPSD, NCOR2, NDC80, NDST2, NDST4, NDUFAB1, NDUFS1, NDUFS4, NIBAN1, NKG7, NKIRAS2, NLRP3, NME3, NME6, NME7, NMT1, NOD1, NOL10, NONO, NOP2, NOP53, NPAS4, NPAT, NPLOC4, NPM1, NPTN, NPTX2, NPY4R2, NRG2, NSD3, NSMCE2, NSMCE4A, NSRP1, NT5C3A, NTF3, NUB1, NUMB, NUP62, NXN, OLFM2, OMA1, OR2L13, OR4F6, OR51V1, OR9A2, OSBPL1A, OSGIN1, OSM, OTUD1, P4HB, PABPN1, PAFAH1B3, PAG1, PANK4, PARD6B, PARP10, PAX9, PBX1, PCBP1, PCBP4, PCDHA10, PCDHA3, PCDHB13, PCDHB3, PCDHB5, PDCD11, PDCD2, PDE4A, PDE4DIP, PDLIM3, PDPK1, PDS5A, PDZD9, PDZK1, PEX1, PEX16, PGGT1B, PHC2, PHF21A, PHIP, PID1, PIDD1, PIEZO2, PIK3CG, PIK3R4, PINX1, PIP4K2B, PITPNC1, PITX1, PKP2, PLA2G1B, PLA2G2A, PLA2G4C, PLAAT1, PLAT, PLCB3, PLD6, PLEKHA2, PLEKHA6, PLEKHF2, PLEKHS1, PLPPR2, PLS1, PLSCR3, PLXDC1, PLXNA2, PMS1, PMVK, POLA1, POLD1, POLR1B, POLR1F, POLR2A, POLR2H, POLR2J, POP5, POPDC3, POU5F1, PP2D1, PPARG, PPDPFL, PPIL2, PPL, PPM1D, PPM1H, PPM1L, PPP1CB, PPP1R12A, PPP1R15A, PPP1R16A, PPP1R3D, PPP1R7, PPP1R9A, PPP2R1A, PRDX2, PRKAA1, PRKAG1, PRKAG2, PRKAG3, PRKAR2A, PRKCA, PRKCZ, PRLR, PROK1, PRPF8, PRPH2, PRRG2, PRRX2, PRX, PSMB2, PSMC3, PSMC5, PSMD13, PSMD9, PSMG2, PSRC1, PTDSS1, PTGER4, PTGFRN, PTK6, PTMS, PTPN11, PTPN6, PTPRCAP, PTPRH, PTPRK, PTPRZ1, PTRH1, PWP2, PYCARD, PYGB, RAB21, RAB29, RAB31, RAB3A, RAB4B, RAB5IF, RABAC1, RAD51, RALB, RAMAC, RAN, RANBP3L, RAPGEFL1, RASSF2, RBBP8NL, RBM15, RBP7, RC3H1, RCAN3, RCN1, RELT, RENBP, REST, RFC5, RGL1, RHEX, RHOB, RHOG, RICTOR, RILP, RIMS2, RINT1, RNASEH2B, RNF122, RNF145, RNF168, RNF183, RNF19A, RNF213, RNF38, ROR2, ROS1, RPA3, RPAP1, RPAP2, RPL11, RPL13A, RPL14, RPL18, RPL28, RPL3, RPL36, RPL7A, RPL9, RPLP1, RPLP2, RPN2, RPP25, RPS13, RPS2, RPS23, RPS25, RPS6KA5, RPS9, RSBN1, RSRC2, RTL8A, RUBCN, RUMY3, RUVBL1, S100A2, SAC3D1, SAP18, SAR1B, SAT1, SAXO4, SBNO1, SCAF1, SCAF11, SCARB2, SCARF1, SCG5, SCIN, SCNM1, SCO1, SCYL1, SDCCAG8, SDF2L1, SDF4, SDHA, SDR42E1, SEC61G, SECISBP2L, SEH1L, SELENOS, SERINC3, SETD1A, SF3B4, SFXN2, SH2B2, SH3PXD2B, SHANK3, SHCBP1L, SIL1, SIRT1, SKAP1, SKIL, SLC10A7, SLC19A3, SLC1A4, SLC22A4, SLC25A29, SLC25A45, SLC2A5, SLC2A8, SLC30A1, SLC34A2, SLC35A4, SLC35D2, SLC35F6, SLC37A3, SLC38A4, SLC39A1, SLC4A8, SLC50A1, SLC5A1, SLC6A8, SLC75A1, SLC7A2, SLX1A, SLX4, SMAD5, SMAD6, SMC2, SMC5, SMG1, SMIM7, SMO, SMOX, SMR3B, SMURF2, SNAP29, SNN, SNRNP70, SNRPA, SNRPA1, SNRPC, SOX13, SP140L, SP6, SPATA4, SPC24, SPEG, SPIN3, SPOP, SPPL2B, SPTBN5, SPTLC1, SQOR, SS18, SSNA1, SSPN, SSTR5, SSU72, ST6GAL1, ST6GALNAC1, ST8SIA1, STARD10, STEEP1, STK16, STK39, STOM, STXBP5, SUCLA2, SUPT4H1, SYBU, SYCN, SYT12, TAF10, TAF2, TAF6, TAF9, TANGO6, TARBP1, TAS1R1, TASL, TBC1D13, TBC1D7, TBCB, TBCD, TBL1Y, TCF12, TCIRG1, TCN2, TCTN1, TCTN3, TEAD4, TESC, TEX10, TFDP1, TFE3, TFG, THEM6, THYN1, TIE1, TINF2, TJP1, TLE6, TLR1, TLR5, TLX1, TM9SF4, TMCO1, TMEM123, TMEM125, TMEM147, TMEM230, TMEM248, TMEM52, TMEM64, TMEM86A, TMEM86B, TMLHE, TNFAIP8, TNFRSF10D, TNFSF8, TNNI2, TNNT2, TOLLIP, TOMM34, TOPAZ1, TP53RK, TPH1, TPM2, TPP2, TPRG1, TPT1, TRA2A, TRABD2A, TRAF3IP2, TRANK1, TRAPPC1, TRAPPC12, TRIM25, TRIM29, TRIM31, TRIM44, TRIM46, TRIM59, TRIM8, TRPC7, TRRAP, TSC1, TSEN54, TSLIG3B, TSNAX, TSPYL2, TSR3, TSSC4, TTC31, TTC39C, TUBB4B, TUBB6, TUBGCP4, TXK, TXN, TXNRD2, TYMP, TYRO3, U2AF1L4, U2AF2, UBA7, UBASH3B, UBE2D1, UBE2I, UBE2L3, UBE2M, UBE2Z, UBQLN2, UBTF, UFC1, UFD1, UNG, UNKL, UQCRFS1, URB2, USP12, USP17L12, USP3, UTP15, UTP4, UTP6, VEZT, VPS25, VPS26C, VPS9D1, VWA5A, WAPL, WASHC2C, WDR25, WDR36, WDR47, WDR55, WDR91, WFS1, WIPI1, WNK4, WTIP, WWTR1, XBP1, XPNPEP1, XRN2, XRRA1, YEATS2, YWHAQ, YY1, ZBTB1, ZBTB10, ZBTB22, ZBTB41, ZCCHC3, ZDHHC23, ZEB1, ZFY, ZIC2, ZNF114, ZNF143, ZNF148, ZNF185, ZNF415, ZNF449, ZNF573, ZNF623, ZNF644, ZNF646, ZNF671, ZNF697, ZNF704, ZNF707, ZNF827, ZNF835, ZNF85, ZNHIT6, ZNRF2
